Paper: PMC12215801
Source: Rummagene, which extracts columns of genes from supplementary tables. Genes are given as human symbols even where the study used another organism, and not in the table's order.

Column: 41467_2025_60521_MOESM3_ESM.xlsx-Supplementary_Data_2-Unnamed_1
Genes (6): CD14 CD19 CD4 CD8A FUT4 NCAM1
